Paper: PMC9838060
Gene lists read by software from the paper's tables and supplementary files (Rummagene). Names were converted to human gene symbols, whatever the organism studied; row order is not kept.

Column: 13059_2022_2836_MOESM2_ESM.xlsx-Fig1f-Sanger_Edit_R
Caption: We genotyped a subset of the T1 progeny to confirm that Cas1**2**  Additional file 2. Raw data file
Genes (7): C12orf57, C2, C4A, C5, C6, C7, SUPT20H

Column: 13059_2022_2836_MOESM2_ESM.xlsx-Fig1g-Sanger_Edit_R; 13059_2022_2836_MOESM2_ESM.xlsx-ED_Fig3e-Sanger
Caption: We genotyped a subset of the T1 progeny to confirm that Cas1**2**  Additional file 2. Raw data file
Genes (10): C12orf57, C2, C3, C4A, C5, C6, C7, C9, PLAC8, SUPT20H

Column: 13059_2022_2836_MOESM2_ESM.xlsx-Fig5b-NGS_Crispresso2
Caption: We genotyped a subset of the T1 progeny to confirm that Cas1**2**  Additional file 2. Raw data file
Genes (9): BBS9, C12orf57, C2, C6, C7, C9, NUCLEOLIN, PLAC8, SUPT20H

Column: 13059_2022_2836_MOESM2_ESM.xlsx-ED_Fig3d-Sanger_Edit_R
Caption: We genotyped a subset of the T1 progeny to confirm that Cas1**2**  Additional file 2. Raw data file
Genes (9): C12orf57, C2, C3, C4A, C5, C7, C9, PLAC8, SUPT20H
